Paper: PMC9618568 (part 25 of 47)
Source: Rummagene, which extracts columns of genes from supplementary tables. Genes are given as human symbols even where the study used another organism, and not in the table's order.

Column: 41467_2022_34255_MOESM11_ESM.xlsx-PT1-Unnamed_0
Caption: Supplementary Data 8
Genes (1253): ZNF697, ZFHX3, SEL1L3, PMEPA1, BAG3, CDHR3, TMEM132E, CPAMD8, ANKIB1, SLC36A2, RHOBTB1, PIGL, LSP1, MYOF, ITPR3, GCLC, GLIS1, ABLIM3, ABCG1, MEF2C, RIN3, GPC1, CACNA2D2, GNAS, ST7, SLC13A3, SCN8A, ZNF98, PPP1R18, PLXNA2, PARD6B, NECTIN4, ZBTB16, SLC4A4, HAAO, TMCC3, RUSC2, KLHL26, GRK5, PPFIBP2, ATP10A, RASSF3, MYEOV, PCK2, ABI3BP, PEX26, CLYBL, LTBP2, STK39, ACSM2A, MME, GNB4, APOLD1, TSPAN18, NOTCH3, MSH3, TUB, AGPAT5, DMGDH, TAFA5, EFNA5, SMOC2, STX3, TFDP2, NDUFAF6, CSGALNACT1, SEMA6A, TRABD2B, MLIP, ATF3, CYP19A1, NLRC5, ANO1, INPP4B, OGDH, EHBP1L1, CROCC2, SLC3A1, SH3PXD2A, PRTFDC1, FHL2, BCAT2, RBM26, LIMA1, IQGAP2, MYO16, ACOT11, CUX1, ZFPM1, RASGRP2, EBNA1BP2, MECOM, MTARC2, NIPSNAP1, ZBTB20, MYADM, PDIA5, CELSR1, DOCK5, HK2, GATA3, PRR5, ST6GALNAC2, GNG2, LCP2, LRRC1, CA10, CLDN2, SLC16A5, SLC23A2, LMTK2, XXYLT1, LHX4, ZC3H12C, PDSS1, CLSTN3, GALNT2, MRLN, RANBP3, POR, BDKRB2, COL19A1, ENPP2, SNX27, SLC22A6, LGI4, PTPRG, PLA2G4F, FRMD4A, TOX2, HOXB3, CLRN3, CYP4A11, C14orf132, BHMT2, CDH2, IQSEC3, ST20-MTHFS, DISC1, RFLNA, C1QTNF3, PPARGC1B, ARHGEF3, SUCLG2, RALGDS, CAMK2G, CHRNA4, UGT2B7, SCMH1, CYP4F3, VDR, NR1H4, CCDC6, TMEM200A, KIF21A, HLCS, PRKCQ, NR4A3, RPRD2, NCOA4, TPM4, CYP8B1, SYT8, ALPK2, SDK2, PLB1, ASAP1, PIK3AP1, BEND7, MAPT, CDH9, EHHADH, KYAT1, MYO10, ALS2CL, EVL, SPMIP2, DACT2, WDPCP, FBN1, SLC16A9, LCLAT1, POU2F2, SRGAP3, DDC, RIPK4, NIT2, FLNA, SMIM24, KCNK5, CLEC3B, ACBD6, NHERF2, FMNL3, NFIX, VWA3B, BIN3, ADGRF5, PTAFR, RAD51B, SLA, HECW1, SFMBT2, ALDH4A1, FMO1, NUGGC, SUPT6H, NET1, KCNJ15, MARCHF10, RUNX1, IL22RA1, SLC16A13, TEAD2, CLDN14, SLC16A7, PPCDC, SLC22A11, RIDA, B4GALNT3, MRTFA, TLN2, DENND3, MED16, HDAC4, CNN2, USP40, LIMS1, HMGA1, SHANK2, TRHDE, BHMT, PLA2G4A, ZMIZ1, CNTNAP3B, ARNT2, ZNRF3, SNX29, SUGCT, GLYAT, HNF4G, PRKCH, TNFRSF1B, SLC24A4, RGL1, APBB1IP, ADD1, NCS1, DAB2, ABCC6, CDK14, ALCAM, ST3GAL4, GLCE, RAB11FIP3, CCNYL1, PCLO, UGT1A3, PSPH, C10orf105, NFIB, NKAIN4, PDE2A, CNKSR3, ZEB2, ANK2, SEPTIN9, PEPD, IL6R, UTP4, ADGRG1, TBC1D14, UGT1A7, PTPRM, CNDP1, FN1, UPP2, CAPN15, PCCA, PLEKHH1, KIAA1549, SLC34A1, SUSD3, WDR1, FAM120B, WWC2, EPB41L4A, GPRC5C, RORA, ENPP1, RBM33, KHK, TTC7A, AGO2, PACC1, EEPD1, AGAP3, NTRK3, L3MBTL4, GNG12, FANCC, MYO7A, NTRK1, OSBPL1A, TBXAS1, DCUN1D4, MEIS1, MYO18B, PDE10A, NKD1, TEAD3, XPNPEP2, CELF2, HIPK2, ATP8B1, CTXND1, PRKG1, COG8, TMEM106A, EPHA7, CRYM, KIFC3, WDFY3, JHY, ZNF710, SACK1G, QDPR, WNT9A, FAHD1, MAST4, PTPRJ, OMA1, HNF4A, NDFIP2, PDE4B, SLC47A2, CD44, GPX3, KCNG2, SLC22A2, GLI3, CCDC12, ENPEP, SPOCK1, SNX5, COLEC11, SBNO2, RBM47, UGT3A1, ANO2, CMKLR1, ZFPM2, NCOR2, EBF1, SLC47A1, FIGN, SLC2A9, HIP1, B4GALT5, SLC5A2, ATXN1, CDC42EP3, ELK3, PLEKHA7, TG, DHRSX, KIF26A, FRK, NRL, EHD2, SLC26A1, SLC39A11, ITGA11, IL16, SLC22A12, SMG6, DPEP1, SLC36A1, LRRC43, ACOX2, DNAJC11, EIF3E, MYO5B, CYRIA, AMPD3, PRDM16, RFFL, TTYH3, RHPN2, SLC17A3, SLC7A1, SLC22A8, SPECC1, PLEKHM3, SCNN1B, LOXL2, SLC7A7, SLC25A42, CYFIP2, CAMK1D, ASB13, CASZ1, FAAH, GPR160, SLC13A2, NTM, IL10RB, ARHGAP25, SMIM3, PTPRK, CCDC13, GABRG3, NPL, REEP1, L1CAM, DDX10, SDC1, HNF1A, MAOA, TRIOBP, ROR1, MYO1B, LARP1, SLC14A2, PPARA, TRPS1, ZDHHC1, NFATC2, EVC, TK2, AHCY, MAF, CAPN3, COL4A2, STEAP1B, CD9, ABHD6, HMOX1, LAMC3, ACSM2B, ATP6V0A4, KHDRBS3, GIPC2, ANK3, NXN, LGALS3, VPS53, CCBE1, RIPOR3, TCF4, HECW2, IARS1, SEMA6D, RAPGEF4, PRLR, TOLLIP, ALDH2, P2RY8, NUDT3, TSKU, THSD4, FAM124A, DOCK8, SPRED2, CLNS1A, PHACTR1, CFDP1, RASA3, HOXB7, OGG1, LIN52, ATP2B4, PKHD1, ENG, SMIM35, WIPF1, NAA11, FRAS1, CYB5A, DKKL1, XPR1, GRHPR, TMEM131L, SLCO3A1, CHSY1, CHCHD6, FRMD5, GLI2, PHF21B, STXBP6, RNF144A, RCSD1, KIRREL1, PTH1R, ETNK2, GSN, UBAC2, PWWP2B, TFEB, C16orf95, ANKRD55, ZFAT, MYH11, GPC6, GGACT, MYOM3, FGFR3, ABCA4, MAL, SYNPO2, BNC2, CAPN2, CDH4, ZBTB7C, EMX2, PTPRN2, PLEKHA5, PPARGC1A, PPP2R2C, PLAAT3, CREB5, TPCN1, FUT6, BASP1, PRR5L, AGPAT3, PTPRD, PIK3R5, MB21D2, SLC9A3, DPYSL3, RXRA, RPH3AL, LRP2, LRP1, SYK, SDC3, NIBAN2, RDX, SLC13A1, ZYG11B, KLC1, SLC22A4, FLI1, ASS1, HLF, SEPTIN6, XKR9, MTUS2, TRIM46, SETD3, MRC2, HIC1, PLAT, DLGAP2, DIPK1A, GALNT11, FARP1, ESYT2, ENTPD5, SDCCAG8, CDH6, FGF9, AHCYL2, TRPM2, ERG, BICC1, HPN, PDPR, ANXA2, LDLRAD4, DNAH17, MORC4, LDB2, COL4A1, TNFRSF8, ACSM3, ZNF385B, PALLD, CLDN12, ADARB1, LRP5, GATM, FN3K, GPR137B, PCSK6, EFHC1, PCDH7, HIVEP3, MTNR1A, IQCK, DENND2B, ACADL, GATA2, STC2, PPP1R14C, METRNL, ABR, GUCD1, SEMA5A, NXNL2, NUAK1, UNC5D, TNFRSF21, TPST2, GRB10, ERRFI1, APOE, TYMS, MOCS1, UGT1A5, PRPSAP2, MAP1B, TSHZ2, OVOL2, INAVA, IGF1R, SLC7A5, PNPLA1, RFTN1, SLC1A3, MEGF6, SLC27A2, PDZD8, TIAM2, IL17RB, PCK1, CLPTM1L, ABCB1, SIM2, PALD1, DOCK10, GABRB3, NFYC, RNF157, UXS1, PAK6, CD55, PRRX2, ERBB4, ACMSD, MGAT5, ALKAL2, BAHCC1, TMEM178B, CMBL, RPRD1B, TINAG, SLC66A2, SCAMP2, KIAA1671, RIGI, PDE8B, FLVCR2, SERINC5, GALNT14, ESPN, AGXT2, PAX2, NINL, IMPA2, CHDH, DPYS, SLC17A1, CERS4, MLLT1, CYP3A43, PTK7, ACSF2, PCBP3, EVA1A, SNX30, RNF216, ECHDC2, IFT140, CHST11, PLXND1, ME3, C16orf96, ACVR1, SNTB1, SLIT2, GLDC, KCNN3, ARSB, SKAP1, ACADM, AFDN, SCIN, SLC28A1, GSG1, PECAM1, MYO3B, BIVM, NLGN1, IQGAP1, ADCY3, FAM167A, DNAJC12, FBP1, CLIC4, TMEM37, IWS1, PITPNM3, ALDH1A2, DSCAML1, LNX1, C19orf12, MEIS2, OR9Q1, HDAC5, ARHGAP26, BCL7A, SMARCD3, TNR, ARHGAP10, SORCS2, CTIF, UMODL1, SLC12A8, BCL3, GABBR2, DERA, SOCS3, FAM135B, TRIM71, ARRB1, PHYHIPL, HOGA1, SYNE2, NEURL1B, FREM2, IQSEC1, ADGRL1, LTBP4, TMEM161A, EHD4, NINJ2, SH3GL2, PAG1, RUVBL1, AK4, SH2D3C, THADA, DNAJC5B, PLPP4, GLYATL2, FNBP1, CES3, ANPEP, AFAP1L2, USP2, SYNJ2, PPP1R37, SIM1, LRRFIP1, ELMO1, UBR4, RETREG1, CCN4, DOP1B, KDM2B, COL26A1, TRERF1, CSPG4, KCNIP1, SPIRE1, SGIP1, ADGRA1, STK10, FZD5, MUC1, HDAC9, SPAAR, ZC3H7B, TTBK1, HDAC7, ENTPD1, DENND2A, ESRP1, GRK2, FER1L6, KIAA1217, OSBPL3, GLG1, RHEX, LANCL2, PLEC, TRIM44, FAM178B, LITAF, ACSS2, ROR2, HK1, TPCN2, TOM1L1, NHS, NEDD4L, TMOD1, WNT3A, GAS7, PREX2, C13orf42, CRACDL, PDE7A, RAB20, RASSF6, CRMP1, PRUNE2, COL5A1, FRMD4B, XYLT1, NCAM1, TTC28, PTPRT, HOXD10, ADGRD1, ZNF804B, GHR, FCAMR, CPXM2, A1CF, SLC37A4, INPP4A, IL4R, EVA1C, MYL3, ACSM5, RREB1, TNS1, PPM1H, SLCO4C1, ARHGAP15, PDZD2, DHRS4, BACE2, TANGO6, ADGRA2, RARB, GGT1, BRD4, SPNS3, UGT1A10, TLE2, ZNF423, MYO1C, HAGH, DDR2, CAV2, PDZK1IP1, PARD3, TSHZ3, PAPPA2, SALL1, TNXB, SERPINE2, DLC1, CSRP1, DIO1, FGFR4, GPT2, PLCH1, PAH, UGT1A8, SNRPD3, TRPC7, COL15A1, PPP1R36, STPG4, SEC14L1, TNRC6A, CCDC88C, SLC6A13, TNIK, TBCD, PFKFB3, TRPV4, RNF152, EEFSEC, PDZK1, ACLY, ITPR1, ARPIN-AP3S2, MYO1D, LYPD6B, WNT7A, UNC5B, REC8, USP30, STK32B, SLC16A10, ZNF592, GRHL2, PPP1R9B, NPR3, SPSB1, ST6GAL1, RASSF2, HADH, ANTXR1, MBD5, LYN, NALF1, MAP7, GLYATL1, SMTNL2, FSTL4, AKR1C3, SH3D19, FKBP5, DUSP22, RNF24, C9, UTRN, PAX8, MAPK4, NHSL2, CNIH3, TIMP2, CLEC16A, FRMD3, AR, GPT, PGS1, PREX1, HOOK2, TRIB2, MAP3K13, CC2D2A, EML2, DOCK11, RGS9, ALPL, CMSS1, NAV1, ATP7B, ERI3, RMI2, VWF, DENND1A, CUBN, PRKAR1B, SLC7A8, CUX2, AAK1, GPAT3, SH3BP4, ELF4, MICAL2, EYA4, VASH1, AOX1, LMNA, LARGE1, VOPP1, CPA5, SSBP4, MAP3K8, PSAT1, ALDH1A1, GPD1, MYO9B, DNMT1, HSPG2, FBXO21, TANC2, NEO1, RASSF8, PTPRE, MTFR1, UNC5CL, NUMB, DNAJC6, GRIP1, POU2F3, ANKRD44, FHOD3, TUFT1, SLC5A12, SESN2, IRAG1, GPM6B, PATJ, PDE1C, PAPLN, RAB31, FXYD6, HS6ST2, BMPR1B, EXOSC7, CARD10, NHERF1, CLIP1, PEAR1, RGS6, MYO1E, SLC5A10, GPRC5A, UGT1A9, EPB41L3, IGSF11, RAB11FIP4, FAT1, PRDM2, NFATC1, QTGAL, SCN9A, CNDP2, ALDH8A1, PDLIM7, ABAT, UPB1, KIAA1958, WIPI1, CBFA2T3, CSF1R, HGD, GDA, PLXDC2, TTC38, AATF, CGNL1, RAB11FIP5, ACO2, IGFBP4, BNIP3L, SLC7A9, AVEN, SNX10, LAMA2, ARHGAP42, MYO5C, LRRC75B, GPAT4, EPB41L4B, RASSF5, MAPKAP1, PHGDH, RFWD3, ARHGAP23, EPHX2, MBP, UGT1A4, FLT1, ANKRD33B, MTHFS, BBOX1, DIP2C, MCF2L, TACC2, LIMS2, GHRHR, SUSD4, RBFOX3, CHST15, PIP5K1C, SRGAP2, PLPPR1, GPSM1, PAQR5, PLG, SH3YL1, PDE4C, ASIP, EMP1, DTNBP1, SEMA3C, SLC6A19, VSTM4, RTEL1, ACAA2, ADAMTS10, UGT1A6, KCNJ16, CD109, CPM, NCALD, SMUG1, STK38, FILIP1L, RNF13, IL23R, ELAPOR1, GSS, PCSK5, ERBB3, NOS1AP, CACNA2D4, EHF, RNF212B, PANK1, NOX4, ADAM19, IL17RD, PCSK7, USH1C, ARHGEF28, CTTNBP2, PKD2, TBC1D9, ERCC1, PDK2, DGKG, SLC39A14, ALDH7A1, ZNF532, KCNJ5, BICDL1, GTF3C1, SLC9A1, BIN1, CENPP, AKNA, ALDOB, ERI2, C10orf90, ACE, MLLT10, AKR1A1, RAMP1, MAFK, WDR72, ASIC2, STON2, INPP5A, ZNF462, ZNF365, RAPGEF5, AQP1, SORCS1, FAM234B, PTH2R, TM7SF3, ADCY9, DZIP1, PAPPA, SORL1, RAI1, SLC35F2, ADM2, BID, ATP6V1C1, NTF3, SHMT1, TNIP1, CDCP1, NRP2, SNX7, CYTH3, COTL1, LMTK3, NREP, FERMT1, PSMB7, FAM151A, EHBP1, NR4A1, VPS4A, BUB1B-PAK6, FGF12, SLC12A6, EPHB2, TSPAN9, ALDH1L1, CSDC2, CLDN10, PHACTR3, CSMD2, MVB12B, FBLN1, RBP5, PDGFC, PLEKHG1, PRKN, TUBGCP3, EEF1AKMT3, CMTM8, HRH1, TFAP2A, SLC25A48, ETV6, RNF180, WWC1, TPST1, ARG2, LMOD1, STK11, ALDH3A2, PARM1, CCNJL, SLC16A12, IDUA, PAK1, CACNA1C, BFSP1, RERG, ZNF331, MSRA, CXCL14, MYH9, CEP295NL, ATP9A, SAMD11, OSBPL5, AP3S2, SYBU, CRYL1, KAZN, PKDCC, CYP27B1, ADGRE5, ACAA1, AFG1L, DNAJC16, CRISPLD2, VAV2, SLC1A2, NAV2, MICAL3, HS3ST3B1, TMC1, DPF3, KCNC4, PDE4A, PPP1R16B, PCTP, SLC12A7, HSPB8, LRRC8D, POLA2, SLC2A2, ARRDC2, CCDC200, ZDHHC14, PLEKHO1, ITPRIP, TSPAN5, KLHL3, TMEM255B, SLC1A1, CPED1, INPP5D, SIMC1, THNSL2, FOXN3, AGMAT, KLF15, SKI, KIAA0513, PSD3, SERPINA3, ITPKB, ACO1

Column: 41467_2022_34255_MOESM11_ESM.xlsx-PT2-Unnamed_0
Caption: Supplementary Data 8
Genes (1584): COL15A1, DNMT3A, KIAA1958, BAHCC1, TMC8, SLC26A9, TRIM26, MSRB1, ENG, STC2, NTRK2, ARHGAP18, GAS6, ADCY3, BICDL1, ADGRE5, PLAAT3, ALDH4A1, PXYLP1, VSNL1, MAL, GATA3, COG5, RPS6KA2, EPB41L3, ST6GAL1, LIME1, BEST3, CES3, TUBGCP3, IL17RD, TSHZ2, C16orf96, NFATC1, MAML3, PRR5, UGT1A3, CYRIA, SLC2A1, WDPCP, PCDH7, ATP2B4, NLRC5, ENTPD5, MORC4, PSPH, PRKG1, MPP2, PPIL2, NUMB, RHOBTB1, SLC3A1, MAPK4, TMEM37, VPS13D, ST3GAL4, SPATA33, GUCD1, G6PC1, RBFOX3, PALLD, RNF144A, MYEOV, KHK, ACADL, SPARC, NIT2, RASSF1, TPCN2, PPP1R37, NALCN, SLC22A8, CUBN, PGS1, FBP1, PIK3R5, XPR1, ACLY, SLCO3A1, IFNLR1, IQSEC3, LTBP2, RASSF2, OTULINL, IVNS1ABP, SNX30, FERMT1, FAF1, GALK2, LDLRAD4, VWA2, DTNBP1, ELMO3, KIAA1549, ZNFX1, ZC3H4, GPAT4, SH2D4A, RAMP1, CAPN13, CPAMD8, ZNF331, DEPDC7, MRPS35, RNF150, ANKIB1, PPP1CB, C2orf42, G3BP2, ARSG, AXL, PCK1, TTC29, DIO1, SRGAP3, KLF15, SLC22A4, PIK3AP1, PRKCE, SLC44A2, TCF4, BFSP1, TIE1, PDE4A, PFKFB3, SLC13A1, GRIN2A, ZBED1, POLA2, TMEM164, DNMT3B, SLC19A1, ABHD17C, TLR5, CAPN15, BEND5, CYTH1, REEP1, CYB561D2, AQP7, GLIS1, ITGA3, ST6GALNAC5, ALPL, LMNA, GABRP, TUB, GCOM1, KDM2B, PRELID2, MAFK, KCNT1, SLC17A3, CREB3L2, UST, EFEMP1, ST8SIA5, GSAP, SLC29A1, PRKCZ, ACSL5, NR1H2, MAP3K11, FARP1, FNDC3B, SCAMP2, LDB2, SIM2, PCK2, TYMS, MCF2L, DNAJC6, NME7, INTS9, NDUFA12, SLC24A3, SLC22A11, NEK4, INSR, PHACTR3, PIGX, NUCKS1, PDE7A, PTAFR, COLEC11, CACNB2, SLC16A13, CNKSR3, SFMBT2, CIB4, PARM1, UPK1B, SEMA5A, CEP295NL, MUC1, PLXNA4, GRK5, GABRA3, CDH2, TRIM46, FLT1, SIPA1L3, RBPMS2, HSPG2, TTC38, OR9Q1, GIT2, CCN4, COL5A1, SLC4A4, BACH2, AP3S2, SLC47A1, SLC23A2, BNIP3L, SUCLG1, PALD1, DNAH8, KIF1B, HMOX1, PACC1, MX1, PLCH1, EMP3, LMX1B, ZBTB7C, BTBD9, SLC9A3, RANBP17, LRP2, PBX3, RREB1, SLC2A4RG, DST, SLC12A3, ETS1, TINAG, MEIOB, AMDHD1, PHACTR1, ITGB3BP, PLIN2, GDPD5, ADGRG6, SNORC, SALL1, CLEC3B, TOMM70, CCNY, BBC3, AKNA, RALYL, ALDOB, ATP8B4, GTF2E2, TINAGL1, SLCO4C1, WDR91, NPSR1, SLC6A6, MVB12B, RIDA, PTPRJ, ESPN, TRABD2B, ANXA2, SAFB2, SLC22A6, UVRAG, RFTN1, PDZRN3, SP100, ELAVL1, ZNF697, GRK3, SIAH2, NOX4, RAD51B, TBXAS1, CPA5, GALNT18, SMU1, FAAH, THSD4, UPB1, HPSE2, RAB11FIP1, DENND11, SLC37A4, DEPTOR, TANC2, CMSS1, RARB, HGD, HBG2, SPINK4, NHEJ1, DMGDH, RASSF5, ARRDC1, SLC13A2, COTL1, SLC7A7, SPSB1, NCS1, PYGB, MICAL3, EDAR, SACK1B, VPS45, TCHP, NEDD4, FBLN1, SORBS2, GOT1, GRAMD1B, SBNO2, RERGL, ECHDC2, NCOR2, TMTC1, GPR137B, RAPGEF5, KIF21A, ZMYM5, HOXC4, CCDC6, TMEM255B, OSBPL3, SMIM24, PTP4A2, DENND3, PTK7, HNF1B, AGRN, CLSTN2, CYP4A11, IMPA2, AFAP1L2, ATXN7L1, SACK1G, LIMS1, PEAR1, HNF4G, ITGA5, RNF213, USP2, SLC13A3, KIRREL1, C1GALT1, CACNA2D4, THEMIS2, NIBAN2, MRPL33, RAB20, KLHL13, RAP1GAP2, NMNAT2, TNFRSF11B, MTCL2, ITGAL, ERBB3, SLC6A19, ZNF521, UGT1A10, ADGRF5, TENT5A, CRIM1, CX3CL1, PAG1, ADARB1, MGAT5, PDE2A, DHTKD1, PDE1C, NHERF1, MEIS1, GIPC2, PTER, TRPM2, NIPSNAP1, MEF2D, SATB2, GRK2, GRIN2B, WNT7A, ATXN1, LHX1, ST14, CUX1, EMP1, PDZD8, SLC5A11, STAT5B, LTBP4, SUSD3, ANKRD33B, NOL4, C9, ZNF804B, CRYAB, PANK1, FFAR4, ABCA4, JHY, RNF11, CFAP43, RALGDS, BBOX1, ENPP6, BACE2, EPHA7, PSMB7, ZNF710, SAE1, PTPN6, SLC39A14, STXBP6, NRTN, PAK2, ERBB4, FAHD1, PPP1R14C, COG7, RBP4, MCUR1, DTNB, LHX4, RGL1, DOCK5, NBEAL2, SLC16A12, KBTBD11, URGCP-MRPS24, CRISPLD2, UNC5B, RFX3, SEMA4D, GCM1, PHLPP2, TNR, GPRC5C, IQGAP2, GLYATL1, SNX29, PPM1H, KIAA0513, SULF1, EMCN, CD9, TMEM106A, MMP2, ST18, PDIA5, SLC12A4, DDC, DOK5, CLDN10, INPP4B, PID1, CFAP299, ANKRD55, BMPR1B, SGPP2, SDC3, GNAO1, NRP2, SEMA3C, RPS10-NUDT3, COLGALT2, SLC17A1, CYFIP2, TRPC7, NOS1AP, SLC45A3, MMP28, ZNF98, HOXD10, SYNPR, ZEB2, SLC25A25, MXRA7, IQCK, ITPKB, IRX5, LCP1, WHRN, GLYAT, TNS1, SLC22A23, CLPTM1L, STEAP2, ZC3H7B, PMEPA1, PLAC1, STX3, SUMF1, PRDM16, LGALS3, ADAMTS2, RFWD3, RASGRP2, INAVA, SORCS1, CASZ1, SULT1E1, LYN, EBF1, NEURL4, KIF26B, FHOD3, POM121, NR4A3, FAM174B, NF1, SLC27A2, LBP, EVA1A, NUGGC, ATXN1L, DZIP1, KCNIP1, SLC24A4, CD55, RNF216, HRH1, RBP5, INSC, ALDH3A2, FMO1, PDSS1, GPA33, SMG7, TFB2M, RAPGEF4, TTI1, EXD3, MSRA, MTNR1A, ARPIN-AP3S2, CNDP2, SMOC2, ABLIM3, RAB31, GNA13, GPT2, MEF2C, GALNT14, WFDC3, ADRA1B, ARRB1, FBXO34, EEIG2, KSR2, IGFBP5, NUDT4, PIGL, BMPER, PTPRE, PLEC, TFEB, PSTPIP1, FRMD3, WDR72, FLT3, RETREG1, BICC1, PARD3, PUM1, ELF4, MCU, NECTIN4, VPS13A, LRP1, PLA2G4F, IL36R, SLC37A3, FLI1, CYP3A43, TBC1D9, ACSBG1, HECW2, ALDH3B1, KIAA1671, SEPTIN6, ARPC1A, MBP, SMARCD3, SLC7A5, MYH11, LRRC75B, FECH, ADGRA2, TRAP1, ACE, ZC3H12D, MTCL1, BAIAP2, FOXO3, AGXT2, ST3GAL1, CUEDC1, ACSF2, EFHC2, MOXD1, SUCLG2, CAPN12, ADAM19, SLC7A1, PARP4, FILIP1L, PNPLA3, ACSM5, GNAQ, ALPK2, DAB2, NXN, SLC22A2, UGT1A8, ABL1, AMPD3, IL34, SVEP1, HS6ST1, SGCD, ERGIC1, ARHGEF28, TMEM139, NPR3, ATF3, ZFAND3, CCDC13, SCIN, TMEM161A, CUL5, CHDH, ELN, NAV1, SCNN1B, ECE1, TSHZ3, LCP2, SPAAR, IST1, KLF13, NTRK3, TMCO4, DNM3, PITPNM2, PHF21B, VPS53, GPAT3, PAPLN, TTLL5, AR, TOP1MT, DCUN1D4, SEL1L2, IHO1, SLC5A10, FBN1, NMD3, SYK, TTBK1, ZNF653, PAK6, ACYP2, RASIP1, ANKMY1, MRC2, AFF3, ETV6, BID, KLHL6, FBXO17, EML3, PLEKHG1, KTN1, SPRED2, PPP1R9B, UPP2, STXBP5L, RBKS, SNRPD3, PPFIA2, PDZK1IP1, TNFSF10, PLS3, URGCP, CARS1, LRRFIP2, OLFM2, TRPS1, FAM53B, KLHL3, PCED1B, VWF, TMEM181, HPN, SKAP1, BIN1, CSPP1, NUDT3, BTBD2, MYOM2, DACH1, ARHGAP23, AGPAT3, CROCC2, KCNC4, TSPAN18, MEGF6, RNF180, FAM111A, TEK, NTF3, ZCCHC24, ACSS2, XKR6, E2F3, GRHL2, TNRC6A, ST6GALNAC2, C1orf21, ACOX2, CD226, ACAA2, TBX10, MYZAP, EVC, PKHD1, TPST2, CPT1A, IL17RB, BAIAP2L2, EPG5, LRRC75A, SERPINA6, BUB1B-PAK6, ST20-MTHFS, BCL11A, MBD5, ELK4, ETNK2, NPAS2, PRAG1, SYPL2, PALM2AKAP2, SLC28A1, POMT2, GPRC5B, NOL10, STPG4, TUFT1, CAPN2, CRYBG3, MARVELD3, DHX8, CLUH, PDLIM4, RUSC2, RGN, PKD1, ITGAE, SEPSECS, SPX, SLC5A1, SUSD4, LRP5, NOTCH4, TEAD2, ECT2L, GREB1, SDK2, KCNJ16, CMKLR1, ASIC2, LARGE1, HNF4A, KCTD1, SLC7A9, PHACTR4, DUSP28, LCLAT1, CPXM2, ALDH2, PXN, SLC9A1, ZNF385A, BPHL, RNF145, ZFPM2, CWF19L2, DYNC1I1, SLX9, TSPAN5, MAST4, ZFPM1, ZFHX3, PRICKLE1, DNAJC16, SMG6, NFIB, C8orf34, ACSL4, UTRN, NOS1, ATG7, ABCC3, ZNF532, UGT1A9, AOX1, SNTG1, TPM4, ATP6V0E1, DUSP22, CEP89, SUFU, TAF1D, TSPAN32, C16orf95, CSF1R, MOGAT1, ZNF423, L3MBTL4, MIDEAS, EHD4, SLC9D1, PGM1, ZNF365, TIMP2, PCNX2, PDPR, HDAC7, ABAT, ARHGEF3, CSDC2, FRMD4B, HK1, ATP6V0D2, TAFA5, USP40, FRMD5, LIMA1, PLLP, EPHX2, RASSF3, SHMT1, ZNF511-PRAP1, KL, EPHB3, STBD1, ZC3H18, GPC4, CBFA2T3, ABCC6, ERG, HAVCR1, SEMA6A, KYAT3, FAT1, FN1, RAI1, POP1, TRIM33, IRAG1, TLK2, AGFG2, RNF19A, ZFYVE1, UNC5CL, MYO3B, HIVEP3, ATP6V1D, COL9A3, CCNJL, P2RY8, PCSK7, MTFR1, FRMD6, HSDL2, NSMCE1, CFAP57, UBE2I, STON2, MEIS2, HIBADH, PECAM1, LGI4, EIF3E, ACSM2A, GGT1, CHCHD6, KCNH1, RUVBL1, IL6R, DIP2C, KLHL26, CHD3, SV2B, BHLHE40, ADM2, ZC3H3, PDE4C, FXYD6, GAL3ST1, SMAD5, NOTCH3, LY75-CD302, DNAJB5, ACSM2B, ABCA3, MAPT, TMEM192, CCDC60, ADCY9, EGFR, SLC34A1, AGMAT, SEC14L1, UGT2B7, MOV10, RTN4, XYLB, GLI2, ACOT12, FGFR3, STIMATE-MUSTN1, ANPEP, PSD3, VDR, C19orf12, NR6A1, AGT, MARCHF1, HEATR4, PPP4R4, RNF152, UXS1, SLC14A2, CYREN, MTHFS, SLC1A2, PAX2, BLTP2, FAABTP, IGFBP7, PLEKHG3, MCRIP2, PRKAB1, FOXP2, PDE1A, LRRFIP1, TRERF1, PRKCH, TKFC, TNIK, PTPRG, MGAT1, FAM167A, GALNT2, DLGAP2, MYO10, USP31, APEH, A1CF, NBAS, MRLN, LNX1, LDLRAP1, LYPD6B, EFHC1, CD44, CHST3, DSCAM, MCC, NAV2, QTGAL, SYNPO2, MBOAT1, RASA3, AGXT, FUT3, PKNOX1, RCSD1, BCKDHA, LMOD1, COA1, SHANK2, COG8, GNB1, ACSS3, RIMBP2, USP30, DYSF, ARRDC2, PWWP2B, PCCA, TNFRSF8, ERRFI1, PDE4B, CLDN14, AK4, MAP2, CA10, CADPS2, MGST3, AP1M1, PLA2G4A, EFNA1, MYO5A, ACOT11, LSP1, NET1, MERTK, TOLLIP, BNC2, EEFSEC, CFAP161, MRTFA, PTH1R, SH3BP4, TTYH2, ACAA1, CPNE2, UNC93A, STK38, SYNE2, KCNK10, SMIM12, ALDH1L1, TTYH3, PGM5, GALM, HNF1A, LTB4R2, ARMC2, IL4I1, UGT1A4, YJU2, CMIP, TMEM200A, VGLL4, IFT140, SETD3, CARD10, CRACDL, CSMD2, CMTM8, SIPA1L1, CPEB3, PRTFDC1, ASIP, CRYL1, VANGL1, CNN2, SLC22A7, PLAT, VIL1, MLXIPL, GRB7, ARSB, CTXND1, CMBL, PLEKHH1, SORL1, OARD1, LANCL2, OBSCN, HUS1, XYLT1, GCLC, SLC6A18, SYTL2, ATP6V1C1, PAH, FGFR4, SLC12A7, OSBPL5, BRINP3, PDE8A, ESR2, STPG1, GSG1L, BCL3, PPP1R36, RDH14, MECOM, ID4, FZD5, RGS6, GALNT11, SCD, AHRR, LRRK2, RPH3AL, ITGA11, H2AC8, OSMR, INPP5A, RAB11FIP3, C12orf60, CD276, TOX2, DPYSL3, FOXN3, KYAT1, EBNA1BP2, D2HGDH, CDHR3, SLC39A8, PPARA, FBXL20, MYO5C, NEBL, ARHGAP44, ORC4, DNHD1, DNAH17, WSCD1, SLC25A48, ITGB8, OVOL2, SEMA6D, ABHD6, LYST, ARHGAP25, ACMSD, SPEF2, FTO, PREX1, MYOF, CSGALNACT1, SLC39A4, GPRC5A, ITGA8, SCMH1, ACY3, KIAA1217, HOGA1, TSKU, DNAJC11, POR, CDC42EP3, XXYLT1, EXOSC7, NOD1, IDUA, SRPK1, COL19A1, MROH2A, PEX26, FAM178B, GPSM1, ADCY8, DERA, CAPN3, HOXD3, RBFOX1, CCDC80, NDUFAF6, PIP5K1C, IGSF11, GATM, GRIK3, ZNF536, RARG, WNT9A, EXT1, EPB41L4A, SAXO4, CSTF3, PAK5, SLC2A9, PAX8, TTC39C, NR4A1, STIM1, STK10, TAGLN2, PML, OXCT1, TPRN, ELOVL7, CNBD1, CANX, SLC22A13, DNER, AHDC1, TRIM71, BAG3, CXCL14, XPNPEP2, FUT6, SLC25A21, ECH1, DGKB, CELSR1, STAMBPL1, ATP8B2, PPFIBP2, HMOX2, SLC16A9, ROBO1, SEC14L2, AHCY, AQP1, STIMATE, GRM1, MYO9B, ANO2, VWA3B, GPR160, GTF3C1, MYOM3, BHMT, MSH3, ANGPTL4, LNP1, AKR1A1, CENPP, CC2D2A, GGACT, SFXN5, AP1S3, ADGRL3, SYNJ2, PRUNE2, KDM6A, EHF, CHMP6, WAPL, SLC33A2, ADGRD1, AMZ1, SPDYA, SPNS3, DNMT1, KANSL1, MTHFD1, GNAS, PPP2R5C, CCDC33, GLIS2, TNFRSF1B, PTPRF, TMEM245, COL14A1, CYB5A, CERS4, ALDH8A1, ATP9A, ZFAT, CERS2, EEF1AKMT3, DOCK10, ARSF, RIPK4, SH2D3C, HDAC4, DPF3, C2CD2, SECTM1, GPD1, SLC47A2, ESRRA, EVC2, WNK3, GABBR2, NALF1, AGPAT5, PDS5A, ETV5, TBC1D22B, EEPD1, RCC2, SLA, SERINC5, RFC1, TTC7B, ARNT2, TG, LPAR1, SIGIRR, NT5C1B-RDH14, NECTIN3, ATP8B1, EPHA3, PLCH2, DOCK8, CIITA, PRLR, SPECC1, KLHDC2, ZNF689, PRR5L, SEL1L3, BCL2L13, GNA11, ST7, TNC, ENPEP, CRYM, KIFC3, ANKRD44, CLIC4, ENAH, SLC2A2, MYO1B, TCP11L1, PLEKHA6, CLN6, NXNL2, ODAD1, SMARCA2, CSRP1, C1QTNF3, GSTM5, TTLL6, PIP5K1B, HIBCH, MYO7A, PLPP4, LIMD1, TRPM4, FGF9, ESRRB, MYO1E, GASK1A, HDAC9, GSN, FLVCR2, CTBP1, RBFOX2, ZNF592, IRAG2, NFATC3, CYP1B1, MARCHF10, PNPLA1, ROR2, PPCS, CYFIP1, CLEC16A, NRP1, MPRIP, NUAK1, ZNF33B, VASH2, ABR, ZNF462, HS3ST3B1, SORCS2, ELK3, SLC26A1, IGF1R, CYP19A1, LRRN4, SUPT6H, LAD1, DSCAML1, CYTH3, ZCCHC4, ZNRF3, EPB41L4B, COBLL1, ACBD6, ATP6V0A4, ELAPOR1, INPPL1, KCNJ15, COL4A1, SSBP4, KHDRBS3, SEMA4G, RMI2, CCDC12, AGBL1, WIPF1, SH3TC2, PAQR8, AKT2, PLB1, SUGCT, ADGRL1, PC, ITPRIP, PLEKHO1, TMEM63A, ACVR1, COL13A1, ENTREP1, DPYS, PLCB1, BCAS1, SLC36A2, ERBB2, CDH9, TEAD3, TRIM44, FMO4, PCSK6, RNF123, SLC22A12, WNT5A, NCALD, TOM1L1, RBBP8, WWC1, RUBCNL, DLC1, DENND2D, PDZK1, LARP1, CDH6, EMP2, HLF, MYOCD, XIRP2, FAM47E, DENND2A, ALDH1A1, SLC25A42, CTSH, PTPRD, LOXL2, LYPD8, GSG1, POLR2M, KIF6, PKD1L1, SDHC, MGRN1, ZFAND6, EFNA5, GALT, MED16, RIOX2, ASRGL1, LMTK2, PDK2, PEPD, WDR13, EHHADH, UGT1A7, MYCN, NFE2L2, SLIT3, CTIF, NLGN1, ASAP1, INAFM1, MICALL2, IL22RA1, SMUG1, ZBTB17, PLXND1, VTI1A, KCNJ5, HEBP1, ACO2, TTC19, CYP17A1, KCNG2, PAPPA2, GPX3, CHST13, RTEL1, ACAD10, LRRC1, SPIRE1, MRO, MATN2, MYL3, ARHGEF26, UGT1A6, GAS7, C10orf105, SLC9A9, CHRNA4, SAMD11, COL21A1, GSS, CNST, ESYT3, WDFY3, APOLD1, CACNA1C, MYADM, NFATC2, HOXB7, UBR4, STK32B, PLEKHO2, VOPP1, ANK2, PRDM2, TMEM68, GNG2, PPP1R16B, PRUNE1, TAFA1, IQSEC1, VSTM5, SLC25A30, AFAP1, DDX11, BHMT2, SLC5A12, GUCY1A1, DAAM1, SYNDIG1, HOXB3, LZTS3, LRRC7, OMA1, TRIM59, ITGA9, LITAF, GSTK1, FAM234B, SLC12A8, ABTB3, PLEKHM3, GPT, SLC66A2, MME, CAPG, SLC6A13, TMEM108, ENTPD1, CDHR5, UGT1A5, NCOA6, ZBTB16, SYN1, KCNK5, B4GALT4, USH1C, DNAJC5B, SLC12A1, SLC16A7, THADA, ACO1, SLC1A5, GALNT17, ALDH1A2, CDCP1, DENND2B, BEND7, BLVRA, SHC4, MAP3K1, NUDT2, ARK2C, CNIH3, PTH2R, AK8, SERPINE2, ANXA3, FMO5, B4GALNT3, PLEKHA7, GRB10, LIMK1, TBC1D13, HAO2, SPATA13, STRA6, ASB13, SORBS3, CSMD3, NT5DC3, LAMA2, CFDP1, BMERB1, TMOD1, ARHGAP42, SLC1A1, SLC8A1, NHSL2, ASS1, PGBD5, RUNX1
